Gene lists read by software from the paper's tables and supplementary files (Rummagene). Names were converted to human gene symbols, whatever the organism studied; row order is not kept.

Genes (2353): FDPS ME1 DNAJC7 PLRG1 TIMM21 SLC25A4 MBTPS1 TFAM COX8A CCDC12 CFDP1 PTHLH REEP3 SSBP1 CUTA KLK8 FKBP1A GGNBP2 TMEM258 NIP7 HADHA VDAC3 ZMAT2 TBL1XR1 BMS1 SNRNP70 SQLE ECHS1 MYLK SERINC2 ZWILCH EIF4H C6orf62 PPP4R3B HMGN3 SSR1 SLC25A3 CWC15 TPR ARGLU1 TPX2 GNG12 OSBPL1A PTGR1 SEC13 RDH11 TPM3 SRSF4 SH3BGRL USP1 PRDX5 GTF3C6 PAFAH1B1 C12orf57 MMP7 ALDOA KRR1 RO60 DKC1 CCDC59 BCAS2 NDUFS6 YBX3 ADSS2 ANXA3 ELOVL6 GALNT3 SLC39A7 CA2 CFAP97 TXLNA DHX29 NDUFB7 SHOC2 PRNP TMED9 UQCRQ WDR83OS PAPOLA ACTN4 DNMT1 SDF4 MZT2A DYNC1LI1 MARCKS ITGAE MCM7 SMS CSNK1G3 RPL28 CACYBP MRPL18 DDX18 CCT7 TRAPPC1 SELENOW RPL17 MICOS13 PHF3 MRPS14 NDUFS4 KPNA2 NEDD8 CTSD ZRANB2 GTPBP4 SSR4 SCNM1 NFE2L1 CASP4 MYL12A EIF4A1 LMAN2 PPME1 M6PR CAP1 DDA1 NDUFS2 PGK1 SLC30A9 PPP2CA SRA1 IFNAR1 SELENOH H1-2 UBXN4 RPS20 ERP44 GPI MNAT1 EAPP MIA CHCHD2 SLBP HLA-A CD44 NPC2 SKP1 PFDN6 NOC3L AIMP2 RNASEH1 YME1L1 FABP5 RER1 AP3B1 DNAJB1 AUP1 CTNNB1 CDCP1 HNRNPH2 RPL14 KRT6B SNRPC EIF4E HSP90B1 DHX8 RPS19BP1 PQBP1 YWHAZ ARL1 EEF1B2 RPL41 UQCRH GMNN GATA3 RFC2 ATP6V0B ZNHIT3 SFN KRT14 PTPN1 WWP1 LAMP2 SNX3 ARIH2 CHMP2A OGFOD1 SYPL1 ESF1 IFT20 MPHOSPH6 SLPI DTD1 CENPU AIFM1 CIAO2B CTSC MFSD1 FUS PDIA3 CNIH1 PPFIA1 TGOLN2 COX5B NQO1 H2AJ PRMT1 USP33 CAPZA2 TMEM87A PCNA ZMYND11 PINX1 PRELID3B FKBP3 PSMD14 SUGT1 PPM1G IER2 CLINT1 CAPRIN1 NHP2 ATG3 COA4 APTX TMEM11 CETN2 UFL1 PLK2 RSRC1 SLC39A6 SLIRP FH RPS10 NDUFA2 COX6B1 ATRAID RPL10A HMGB1 AMD1 TMED5 PHB2 PCM1 PFDN1 BHLHE41 CALM3 PAK1 EFCAB14 GOT2 BEX3 RNF145 MLF2 NDUFV3 RPL31 ARHGAP18 DNAJA1 COX5A BIRC5 TCEAL4 SMC3 IK RPF1 DDX24 ATP6AP2 RPL19 GUCY1A1 KPNA3 THOC7 CALM2 PSMC6 PTPN11 GRINA DEF8 TRA2B TERF1 HSBP1L1 RPL37 RABEP1 ABI1 TIPRL CDKN3 TMEM59 PCBD1 ATXN10 SELENOS UBE2I AURKAIP1 TLN1 SOCS6 IVD KIF2A JPT1 LAMTOR5 GLRX3 ADK MYC SERPINB6 MYDGF MRPL42 PPT1 C14orf119 RPA3 PPA1 RPL34 RNH1 TMEM183A IDI1 DLGAP5 DNAJC3 SPATS2L AKIP1 PLEKHB2 PSMA3 SAFB2 SDAD1 NOL8 HSD17B10 ARL8B GNL2 WDR12 RPL13 MTIF2 COA6 ORC6 NNMT RHOD RPN1 IFI16 TAGLN TMEM50A VPS4B PPP2R5E PAM ACTR2 PABPC1 CST3 CLIC1 BEST1 EEF1A1 PDIA4 OLA1 NOP53 AKR1A1 PYGB HACD3 CCNC ORMDL1 MSH6 CBX3 ELF1 MT-CO2 PDCD10 PSMB2 SNX1 MET S100A13 CALCOCO2 RPS23 COX17 TSTD1 ARL3 MYO6 HNRNPD LASP1 MICU2 TMPO COA3 POP1 CD63 CWC27 FNBP1L LAMTOR4 TMEM147 RPL10 BLOC1S1 SNRPD2 DDX3X RRM2 TPT1 RRP1B SDCCAG8 USP8 TES ABCF1 SF3B5 SMIM26 FBXO9 MRPL20 TPD52L1 SMARCB1 DDX39A CWC25 SCO1 SEC62 XPC YARS1 SZRD1 ZFR MCTS1 RTF2 SMARCC1 RSL1D1 OAT HSPA8 CDC42SE1 TPM1 MRPS23 CTNNBL1 NME1 KIF20B UBE2A RPL22L1 GADD45GIP1 TOMM7 LEPROT ARLN MRPL19 STK3 PARK7 TOP2B ARPC1B TMED10 KDM1A RNPS1 PRR11 SRRM2 AP1M2 LARP4 TSN CLPX MRPL57 MAPRE1 COX16 YBX1 MRPL27 TUBA1B RPL26 RGS10 H2AZ2 RAB5A CAV2 S100A16 LXN TMEM14B GRPEL1 NUDT9 TIMM10 SH3KBP1 ATP5F1C PHLDA1 ARCN1 ATF6 LAMTOR1 ITM2B RPL6 MT-ATP6 RPS2 MRPL12 GTF2A2 CAV1 GINM1 CHCHD3 EWSR1 CKAP2 FOS GPATCH4 BLVRB SUMO1 ADIPOR2 PRCC POLR2E NMT1 SOD1 VKORC1 TMF1 ARL4A ORMDL2 BROX PGD EZR EZH2 SLC38A1 SUPT4H1 RAB5C MMADHC TALDO1 FSCN1 CDK2AP2 DCTN6 PAK2 P4HA2 ITGA2 ID3 ACTR1A LBR LMNB1 ATAD1 ACTR6 RPL18 VDAC1 CMC2 PSMD6 COPS6 POLR2L HMOX2 COX7B TFAP2A SEC61B MT-CYB MRPL3 CDC50A OCIAD1 PSMG2 PDCD6 MARCHF7 SNX5 TYW3 POLR2J TAF11 TACSTD2 ALDH7A1 PLAUR BUD23 SREK1IP1 NDUFA10 DDX6 UBA3 KRAS PRDX6 ILF3 EMC7 NOB1 APRT SEPTIN10 MALSU1 COX7C ST13 H1-4 TK1 MEAF6 PDHA1 SLX9 GTF2E2 ANAPC16 RPS13 ATP5MC1 HSD17B12 PCMT1 RBM8A UBE2H RCN1 MRPS10 TMBIM6 SFT2D1 PSMC5 RPS27L ATP5F1A MRPL15 LGALS1 PDCD6IP FAF2 ATP6V1G1 WTAP RPL29 TPM2 DESI2 CKAP5 DYNLT3 ACP1 ARF1 SLC39A8 UBE2B CYB5A TNPO1 SLAIN2 LSM7 TFG ADD1 PSMA5 NDUFB9 FAM204A MT-ND1 RBM26 TARS1 METTL5 RAP1A PAIP1 UQCC2 LDHA MAP7 OS9 UXS1 CUL2 THRAP3 TUBA1A ARPC5 DSG2 REXO4 BNIP3L MRPS6 CIRSR ARL6IP5 PSMB1 HLA-E ARL5A ARPC4 PSMD10 CDC42 CHCHD7 PSMD11 CWC22 TSR2 TYMS CHD8 EIF4A3 RPN2 NUP50 SDF2L1 ANXA5 TUBGCP2 OST4 HIKESHI MED10 G3BP2 DLD COPS2 SRSF6 MIER1 DDX1 SNRPA1 ZNF326 UBE2D3 EXOSC3 SPECC1 UQCRC1 PRC1 USP7 NFU1 PTP4A2 ETFA DCAF13 ADH5 TMEM263 DDX50 PPIA LEO1 HSPB1 NDUFS7 CCL28 TPGS2 TSLIG2 HMMR MRPL48 TRMT6 PDLIM7 ELOC SNRPD1 PTTG1 LAD1 MRPS12 DIS3 YWHAQ UBXN1 SERBP1 CENPF UTP11 NIFK RBBP8 RPS3 PKN2 NUSAP1 RCN2 BUB3 DPY30 SMCHD1 BTG1 ELF3 FRG1 EIF4A2 ANXA7 KIF5B NDUFB10 TUBA1C LSM5 SLC25A39 PSAP S100A6 HP1BP3 RPS4X NAA20 NDUFB2 RANBP3 TAF1D MDM2 SNX6 OAZ1 CISD2 STMN1 KDELR2 MRPS21 SNX2 ARHGAP5 TP53I3 CD9 NPM1 CCT6A PRDX1 PHB1 ABCE1 CMC1 RPS5 VASP PDHB LTV1 HARS1 RAN CYFIP1 AASDHPPT PTBP3 PEBP1 DNAJC1 PMPCB EPRS1 ME2 SUCLA2 ATP5PB RPS26 CDC5L IFI27L2 TCP1 NUDCD1 TTC1 TMEM18 BSG UBXN2A PSMD3 DECR1 NDUFC2 ERH CHORDC1 ACAA2 ENDOD1 KIF11 PPP3CA CTNNAL1 VDAC2 CSDE1 YWHAB NSD3 TSLIG3A XRCC6 SBNO1 TMEM45A C19orf53 SUZ12 ATAD2 UBA5 NIPSNAP2 CCDC137 PDIA6 RBIS ATP1B1 SSB CAMTA1 TMEM167A DCBLD2 EIF4EBP1 ASPM MRPL54 NAA38 TGFBI WDR45B PSMA7 MRPS33 GRB2 ZCCHC17 SEC22B FAHD1 AP1S1 FAM177A1 AP1S3 METAP2 TXNL1 PSMD4 PPDPF TRIR CSNK1A1 FBXO32 SRPK1 TM9SF2 TOMM70 GTF3A CD47 CCNA2 VPS36 KGD4 MRPS26 HNRNPA2B1 ATP5F1D RNF181 SNW1 RMDN1 NUFIP2 COX14 MRPS11 TIAL1 PSME2 LUC7L3 BBX SRPRB ELOB MFAP1 TMEM126B DDX52 IWS1 YTHDC1 SNAP23 RPSA MPC1 DRAP1 CDA ROMO1 JUP RRM1 CAPZA1 DDX46 NAA35 PTS SERPINB5 IFITM2 TERF2IP VAMP3 SAT1 ANXA2 CDK4 MED19 DGUOK MDH1 TAF9 ENY2 STRAP ZMPSTE24 C1orf35 ESD RPL15 POLE3 CISD1 COMMD2 AMIGO2 MBNL1 SNRNP35 LAPTM4A PON2 HDAC1 MZT2B GALNT7 XRCC5 EIF3E SLK ARPC3 SOX9 PSMD2 NDUFA9 BECN1 ELL2 MRPL51 ETF1 KRT10 RALA EIF2AK1 NCAPG EEF2 CEBPZ PRRC2C ZCRB1 RPS8 CENPE SURF6 PPIB TRAPPC2L EIF4G1 NAA10 BUB1 NOP14 MRPL9 DDX23 MT2A RPS19 TSG101 MRPL47 PAPSS1 C11orf58 ITGB1BP1 CFAP36 ATP6V1D PDCL3 MEA1 DYNC1LI2 MRPS18B MPHOSPH10 LRRC75A VPS35 SLTM NUCLEOLIN PSMB6 MORF4L1 ID2 NCOA7 MRPL23 NFKBIA MOB1A CCT4 SAFB UCHL3 HMGB3 ASS1 ENO1 ANAPC11 SPTLC2 SNU13 KDELR1 NBN RAC1 SMARCE1 DDOST EFEMP1 SELENOK RFC1 AAMP RPL35A SMIM15 POLR2K STXBP3 SF3B1 RPL36A HSP90AB1 HSP90AA1 FERMT1 PSMB4 ACTG1 HSPH1 BCCIP NELFCD NUTF2 VPS29 SRSF5 UACA CHMP2B AHR PDLIM1 FIS1 HAUS1 LAMC1 FDFT1 POLD2 TRMT112 DHX9 CPNE3 MRPL58 TM4SF1 MACROH2A1 SPAG9 OXCT1 TMX1 NOP10 PARP1 MTDH PPIE GNAI3 CD46 NOLC1 LAS1L NDUFB5 RBX1 TCN1 RIOK1 VRK2 POLR1G TAX1BP1 CMAS ATG5 ARPC5L PEG10 LSM3 SRP54 MGST1 S100A14 IDH3B ACSL4 NUCB2 LARP1 PFKP CCDC47 MYL12B PSMC4 MRPL17 SYNGR2 SUPT16H NIPA2 HNRNPR SPTSSA USP10 DNAJC8 MRPS34 PLP2 YWHAH SRSF2 NDUFA13 FLII CYBA TMED4 RARS1 CCT3 KRT23 GANAB GLRX2 HMGB2 UBA52 PI3 RHEB MSMO1 PFDN4 LARP7 SKIC3 SRI TJP1 TMEM165 H3-3B PTPN12 MAP4K5 PCLAF SMU1 MTHFD2 PTRH2 GTF2I UBE2C NCOA4 NDUFB6 TAF13 CMPK1 RPL21 LSM2 EPCAM DUT TMA16 CRELD2 DSC2 MAP3K13 KRT81 TUBA4A DNAJC10 MLEC ALDH1A3 PPIC NANS SNRPD3 RPS27A ZNF106 HSPD1 RANGAP1 CNDP2 USP47 RPLP1 NUDC TXN2 KRT7 RBM17 ACTR10 ETS1 YIF1A SH3BGRL3 ACTN1 SUB1 MT-ND4L HM13 EMB BTG3 TMED2 SMC5 DDX27 PPP1CB SPCS1 GFUS NUDCD2 PSIP1 CYC1 ATP5MC2 ATP1A1 TUSC3 C1D POLE4 PRPF4 RTRAF EIF1AX MAP3K20 AHCYL1 STAT3 GSPT1 RPS25 SEC14L2 ECH1 LGALS3 AP3S1 CKLF SLU7 CIRBP BFAR PPFIBP1 HSPE1 SNRPB LONP2 C1GALT1 ATG12 CHMP5 COPS3 PFDN5 SQSTM1 PPP2R2A TXNDC12 TOMM22 CDK6 FAM50A NARS1 CSE1L BUD31 RARRES1 ZC3H15 LSM4 EHF PDLIM5 RAB10 TOMM40 CCT8 NAP1L4 UBE3A SERP1 C8orf33 SMIM7 SMIM22 EIF4B HDAC2 FUBP1 MOCS2 DEK EIF3L UBQLN1 RBM28 RNMT NDUFC1 DYNLL1 MKI67 CYCS SINHCAF TMEM160 CTR9 SCAMP1 ZNHIT1 DTYMK COPS9 RPL27 DMAC1 LITAF UBE2V1 DNAJB11 VPS25 CBX1 SAR1A GLIPR1 PPIG XRN2 MCUB CAND1 UBE2T MATR3 KCTD9 BID SRFBP1 CFL1 UQCC3 NONO UQCRFS1 PMEPA1 NRDC UFM1 CCNB2 SERPINE2 DYNLT1 GPN3 PRR13 NDUFB11 PITPNB MAP4 IL18 SNRPB2 MRPS18C PRDX4 UBA1 PWP1 MRPL1 MPC2 SUPT5H MRPL34 RPL7L1 PLEK2 NDUFA8 CDC123 SAV1 CDCA8 COMT KRT8 TMX2 IKBIP KIFAP3 PUF60 PRMT2 ILK SRSF11 YKT6 RBM3 AHSA1 PDS5A ZNF622 RPL11 MBD4 GOLGA5 ZC3H13 HAT1 ARPP19 CEP57 CDKN1A MT-ATP8 FYRD1 GNAS ERLIN1 MRPS35 PPP2R5C UBTF ANAPC15 CRCP CD59 LRPPRC NCOR1 RPL5 TUBB REX1BD BTF3L4 EIF5A RAB1B WAC GOLM1 GNG5 PSMG1 ADAR HES1 CXCL1 GCLM MED4 CHCHD1 NDUFA6 PPCS DHRS7 NDUFAB1 ZFP36L1 ASNSD1 ZFAND6 TBCA PLIN3 PRELID1 BTF3 PPA2 SEC11A GOSR1 DDRGK1 SPART PCBP1 TOP2A SARAF TAF12 PTGES3 PPP4C TCEAL9 MESD STOML2 PARN MTCH2 POMP OXSR1 ASPH RPS16 ZNRD2 C9orf78 PAIP2 ATP6V1C1 HPF1 MRPS16 PMP22 SHTN1 VPS26A YIPF5 SRP72 MTPN EDF1 COPB1 LMAN1 MICU1 PTMS MRPS25 HNRNPC ATP5PD BRD2 CDC20 ARHGDIA TMA7 ATP5MG PERP SUPT6H LYPLA1 SETX RPL23A RPLP2 GNL3 PUM3 CLTB RBPJ TTC3 SSR3 PRXL2A IARS2 DDX54 MRPS15 EPS8 DYNC2I2 CMTM7 IMPDH2 RBBP7 SOX4 ALG5 TIMCC TRAP1 AATF RPL27A IMMT GOLIM4 FXR1 TUBB4B ADRM1 FTL EIF2AK2 BCAP29 KRT6A TPM4 TPP2 TMEM14C MPLKIP SOD2 CCDC124 NAMPT LAMB3 BHLHE40 LYRM2 UBE2N SERPINB3 USO1 RPL36 LZIC MIEN1 MSN SPTBN1 TAF15 REEP5 RRS1 IPO7 NACA WFDC2 MT-ND2 NDUFA11 ZNF593 NRBF2 TCOF1 EXOC5 MRPL33 EIF4G2 NAXE RPS3A SRP9 ECI2 BLOC1S2 ZNF644 RPL36AL CALU DYNLRB1 ITGB6 PTMA SF3B6 NPM3 AZGP1 GPX1 DCTN2 EIF2AK4 CLTA PPP1R7 TPI1 DNAJA2 ZNF770 TANK UROS DPM1 TMEM106C KLK5 ATP5IF1 SLC25A5 POLR2I RPL13A PIN4 CAVIN1 ATP1B3 UBE2L3 PICALM CNBP SFRP1 DNTTIP2 RAB2A EIF5B WASHC3 HNRNPA1 RNF7 GATD3 CALM1 CHMP4B ANXA1 B2M TNIP1 JTB ANP32E THUMPD3 RABAC1 GTF2F1 ARL4C CDC42EP3 CCDC50 METTL26 METTL9 MTLN EMC4 TIMMDC1 MDH2 SEPTIN11 EIF2A LY6E SUMO2 VIM CAPN2 PPP1R12A CD58 ECT2 MPZL2 TBCB TRAPPC3 ZNF511 ANKLE2 MAPKAP1 B4GALT1 SEC31A NCKAP1 ATP6V0E1 ROCK1 PRPF31 SERINC3 RPL7A MPHOSPH8 ATP5MC3 EIF3H RPL4 IPO5 UQCRB SYF2 SAA1 GOLGA2 H4C3 NT5C3A PSMB7 RBMX CMTM6 PTRHD1 RFK YWHAG TGFB2 PSMC2 MYO10 SBDS NDUFS5 CARHSP1 DHX16 WAPL JUNB HNRNPA3 MRPL32 MED31 EEF1D PAICS NFYB MIF AKIRIN1 RSF1 LSM1 SWAP70 MYH10 IER3 SIVA1 GUK1 BRK1 GPBP1 KARS1 DNASE2 ACAT2 CNN2 CLNS1A NDFIP1 CTSB ABRACL OCIAD2 U2AF1 KLK7 EMC3 CHLSN CNOT7 MANF ANP32A WBP4 COX7A2 RPL22 KRT5 ACADM HSPA4L ATOX1 DDX17 HSPA4 EBNA1BP2 PTPN2 COX4I1 SLC16A3 UMPS PSME3IP1 ATP5F1B CLTC HMG20B STAG2 GLOD4 CAMK2N1 ZNG1A UBB RPS29 SSNA1 ARPC2 LIMCH1 EIF2S1 RTN4 SMC1A THUMPD1 EIF2B3 EIF2S3 FKBP2 UTP6 RIOK3 ACTR3 NOPCHAP1 SAP18 CAMLG TCERG1 ID1 RPS12 EXOSC9 RRBP1 MRPS9 KNOP1 SEC63 APLP2 COA8 NOL11 MCM3 HACD2 MT-ND6 U2SURP HK1 RAD21 BNIP2 HMGN1 ATP5MK S100A2 LIMA1 SERPINB4 CCDC90B RAB1A PPIL4 DSTN POLR1F MORF4L2 BAG5 TSC22D1 TOX4 EIF3K UPP1 BAG1 MT-CO1 H2AZ1 COPB2 GABARAPL2 ARL6IP1 NF2 CSNK2B UTP18 PSMD7 PFN1 UBL5 LUZP1 HIF1A VTI1B TRAM1 DNPH1 LAMTOR2 BRD8 SH3YL1 SSU72 SPCS2 TSPO HNRNPDL GOPC TPD52 RBM27 TMEM256 AP2M1 FAM111A S100A11 STAMBP ITGA6 UBE2K SNRPG OSTC RPS24 HNRNPU PSME3 HELLS UBC TUFM ACTL6A CCNB1 KHDRBS1 SLC4A1AP CDC37 PPP4R2 FAM120A ADAM10 LSM6 OPA1 NUP88 CYB5B RPL38 TXNDC9 RPL12 ZNF146 TMOD3 SSR2 CMSS1 PLS3 GTF2H1 NUDT5 RPL18A KDM5A PSMD1 PSMD8 RPS9 PCBP2 HIGD2A SELENOT DAP3 CSNK2A1 SCAF11 EMG1 CEP55 LRRC59 CNIH4 FKBP5 DHX15 C2orf15 IQGAP1 REXO2 FXYD3 WWTR1 BRCC3 MIX23 CHD4 ERRFI1 HNRNPH1 EIF1 MRPL11 STMP1 RPP38 CCT2 PPID PDCD4 RAB7A TSPAN3 FTH1 DCTPP1 SPCS3 SRRM1 EIF5 HINT1 PMM2 PAK1IP1 ATP5PF MRPL22 DAD1 RHOC MRPL21 CUL1 LMNA MKKS CAPZB HDLBP RPS11 AK2 CANX TDG ISCU PSMA6 JAK1 STAU1 DIAPH3 ACTB NSFL1C YWHAE LAMP1 NOP58 IARS1 RBM19 PLSCR1 VAMP8 SUCLG1 PHF20L1 GAPDH LDHB PGRMC1 CLSTN1 RBFOX2 COMMD8 AP2S1 UFD1 ATP2B1 SNRPF LYAR ANLN DNAJC2 DDT SERF2 ERO1A BZW1 RIF1 ATP5MJ CAVIN3 TCF25 SEPTIN7 CD2AP ECHDC1 SNRNP27 COXFA4 KRT15 DENR AURKA PRKDC RHOA PSMB3 TIMM13 HMGN2 CLDN7 RPL32 UBE2D2 KTN1 NDUFA12 NDUFA3 KRT17 VRK1 IFT57 SUMO3 YTHDF2 SKA2 LRRFIP1 MICOS10 SCP2 LRPAP1 ASCC3 TPRKB RPS28 DARS1 EIF3G SDC4 GRSF1 CKS2 CDK5RAP2 MAGOHB FSTL1 CHURC1 PCNP ERGIC2 CLIC4 SETD3 CHMP4C PPP1R15A CDV3 MRPS7 SF3B2 IFT25 PNO1 COPS5 UBE2V2 SNRPE WDR3 CRIP2 RNASEH2C CCNK ITPRID2 VCL NHERF1 HNRNPM TSLIG3B U2AF2 CTCF VTA1 GTF2F2 OPTN COX7A2L P4HA1 TUBB6 PRPF40A SYAP1 NCBP2 KATNBL1 ALCAM DNAJC19 SENP6 EBP FAM32A R3HDM1 ZC3H18 MTREX MSH2 SLC16A1 RPLP0 DDX5 MRPL13 UBE2D1 COMMD6 PET100 SERPINB1 CCNI TRIP12 PPP1CC FXYD5 SPTLC1 MTHFD1 RSRC2 RPL9 YES1 USP15 BCLAF1 SRP14 SNRNP25 RUVBL2 NRBP1 MYL6 CINP PDCD5 NDUFS3 EMP1 RDX POLR2H CHMP1B GSTK1 SKIC8 POLR2F HIGD1A GOLGA4 FYTTD1 NDUFB3 TARDBP C12orf75 INTS10 RRP15 CIB1 NDUFA5 PEA15 COTL1 ING2 ABLIM1 RTF1 ACBD6 ATP6V1F ANAPC5 ERLEC1 RPL35 EEF1E1 RPS6 NUB1 HMGA1 FKBP4 EIF2S2 SEC31B NFE2L2 MTAP MAL2 SRSF9 WASF2 DBI PKM BANF1 PSME1 AIMP1 BAX TMEM9B MFF LTAP1 TM9SF3 PIN1 MYOF TAGLN2 NOP16 CUL5 NOP56 ARID5B CTSV PALLD SH3GLB1 CSTB ATP5MF SPDL1 ESRP1 GDI2 CCDC6 BCAP31 GINS2 ATIC RPS15A KRT19 SAP30BP MCFD2 CD164 BBLN CGGBP1 MRPL36 SELENOF SCOC MT-CO3 TWF1 CIAO2A PIK3R1 G3BP1 SEC11C SYNCRIP PSMC1 BLOC1S6 PGM1 PRKAR2A FBL GFPT1 MRTO4 NDUFS1 CDC16 NAP1L1 UTP3 MGST3 DNAJC9 NUDT21 UBE2E1 PNKD SIL1 CHMP3 TIMM8B ZC3H7A GHITM RPL26L1 POLR2G SMC2 GMPS GPX4 AP2B1 PRKAR1A AIG1 MPZL1 FARSB MAGOH CSTF3 TMX3 ITGB1 AGPS SRRT KIFBP EMC6 TOMM34 RPL37A LARS1 MT1E PCYOX1 CAPG SLC3A2 MT1X PSMD13 MCM4 CST6 ADIRF C5orf46 HSPA9 CCDC25 TIMP1 GALNT2 LTBR SNX4 ARFGAP3 GSTP1 DMKN DCUN1D5 CCND1 KLF5 TOP1 CALD1 EIF3D IMP3 COX20 MYO1B RTN3 BAZ1B ZBTB38 DNAJC15 TMEM208 BNIP3 VBP1 TXLNG ENSA PPP1CA CBX5 GART MED8 FNBP4 PHF6 XPO1 RPL8 NDUFS8 RAD23B TIMM17A FIP1L1 PPHLN1 FHL2 RTCB RAB18 SRSF3 ZNF706 NSA2 VAPA SRPRA TSLIG1 RAB14 MGP RACK1 PLAAT3 COPZ1 ENAH PSPC1 NLN NICOL1 SP100 CPNE1 EIF3I USP16 PRDX2 APPL1 ARPC1A SPPL2A HNRNPF ATXN7L3B TMEM123 SMIM30 DNAJB6 NDUFAF3 HNRNPH3 TXNDC17 RANBP1 MRPS31 SPINT2 BOLA3 CPSF2 SLC25A6 UXT DYNC1I2 CDK12 DCTN3 MRPS22 CBR1 COX6A1 MRPL24 DCAF6 SF3A3 FTSJ3 NDUFB4 TCEA1 SEC61G MRPL35 UQCRC2 NAA15 PTTG1IP ACSL3 HSBP1 PRSS23 CALR NIPSNAP1 TRIM27 HEBP2 C1QBP EIF3F SPRYD7 CASP14 PSMB5 CTNNA1 VCP DEGS1 RND3 WDR43 TMSB4X STK17A SMARCA5 FGFR1OP2 IP6K2 TMSB10 UQCR10 MTIF3 ATP5F1E GGCT MRPL52 PBDC1 RUVBL1 ARF4 GGH EID1 ARHGAP29 DHX36 CNPY2 THOC2 KLK10 HDGF MRFAP1 ASAH1 STIP1 ADAM9 HNRNPAB H1-3 ELOA ACOT13 HNRNPA0 ATP6V1E1 BABAM1 RPL7 SFPQ NUPR1 RAB8A LPCAT2 DDIT4 GPRC5A USP14 RBM39 HDDC2 UFC1 SKAP2 CD55 KPNB1 USP48 COPE DFFA NDUFB1 HTATSF1 TTF2 APP LLPH HSPA14 IGFBP3 NAA50 TMCO1 ERGIC3 P4HB TSR1 RPS15 RALBP1 DNM1L GTF2H5 RECQL MRPL40 MRPS5 TXN EIF3A NELFE NOL7 AARD SVIP PHAX PHACTR4 ILF2 SET ACIN1 TKT GLO1 NUDT15 ATP5ME RBBP4 TNFRSF12A MT-ND4 RAB11FIP1 MAP1LC3B SCFD1 RAB13 CTTNBP2NL PDAP1 RPL23 RAP1B CAST EIF3J SUCLG2 KRT16 H1-0 TRMT10C PACSIN2 MRPL14 WDR1 CDC73 TOMM20 DDX42 RAB11A RPL39 PA2G4 BRIX1 PSMD12 OSBPL8 PTCD3 PSMC3 MBNL2 RPF2 NDUFAF2 LAMA3 UCHL5 FAM162A CD151 YY1 LRRFIP2 GNPNAT1 ERP29 PTP4A1 PRDX3 ETFB ATF4 NSUN2 SNAP29 TXNRD1 TAF7 ANP32B SUDS3 MRPS28 PSMA4 FAM3C HNRNPUL1 BLZF1 RSL24D1 PNPT1 ZDHHC3 FAU NDUFAF8 MT-ND5 MYADM MED6 PJA2 ADI1 KLK6 RBM22 SCAND1 HECTD1 SLC25A24 GALNT1 HSPA5 EIF4E2 JUN CD99 CCDC43 SDHB PYM1 DDX21 GAR1 CTBP2 RSU1 RPS18 ATP5PO SCARB2 EML4 NDUFA1 EIF6 KRT18 POLR1D RPS27 PAFAH1B2 PPP1R2 LAP3 EIF3M UTP14A COX6C FAM114A1 APEX1 EXOSC8 STAT1 MRPL16 SON POLR2B NSRP1 UGP2 RALB RRP7A VEZT S100A10 DHCR24 PHPT1 NUCKS1 ACAT1 CNN3 HBS1L ZC3H14 MAPK1IP1L EXOSC10 PYGL RPL30 PFDN2 SSRP1 SMDT1 RPL3 IFITM3 TOR1AIP2 PLOD2 GSTO1 HEXIM1 RPS21 PHLDA2 PRKCI CENPW RAD23A RWDD1 RPS7 CCT5 BZW2 NASP NPTN MAK16 NAE1 HNRNPK PRPF6 CASP6 RPS14 SMC4 MRPL41 SRSF7 WBP11
Column: Table_1.XLSX-2-CR_cluster_markers-Cluster_7_markers
Caption: Mouse pseudotime vs. CR expression. Arrow-of-time mouse pseudotime genes applied to genes expressed in CR cells  Click here for additional data file

Paper: PMC7227401 (part 3 of 5)
